Paper: PMC7393009
Source: Rummagene, which extracts columns of genes from supplementary tables. Genes are given as human symbols even where the study used another organism, and not in the table's order.

Column: fendo-11-00455.nxml--Gene
Caption: 32.0% of patients had a high polygenic score of TG-raising alleles across 16 loci (**Table 2**)  SNP loci considered in the recently published 16-SNP polygenic score used to characterize the genetic basis of hypertriglyceridemia phenotypesDOCK7, ANGPTL3GALNT2KLHL8, AFF1MAP3K1, ANKRD55MLXIPLNAT2LPLTRIB1JMJD1CFADS1, FADS2, FADS3APOA1, APOC3, APOA4, APOA5CAPN3FRMD5CETPSUGP1PLTP
Genes (11): CAPN3, CETP, FRMD5, GALNT2, JMJD1C, LPL, MLXIPL, NAT2, PLTP, SUGP1, TRIB1
